Paper: PMC12251763
Gene lists read by software from the paper's tables and supplementary files (Rummagene). Names were converted to human gene symbols, whatever the organism studied; row order is not kept.

Column: sensors-25-04045.nxml-Table_9-Feature; sensors-25-04045.nxml-Table_10-Feature; sensors-25-04045.nxml-Table_11-Feature; sensors-25-04045.nxml-Table_12-Feature; sensors-25-04045.nxml-Table_13-Feature
Genes (7): ART4 CHM CIAO3 CP PC PIP QPCT
